Source: Rummagene, which extracts columns of genes from supplementary tables. Genes are given as human symbols even where the study used another organism, and not in the table's order.

Genes (8): APOBEC3G, APOBEC3H, AICDA, APOBEC3B, APOBEC3D, APOBEC3C, APOBEC3A, APOBEC3F
Column: 12859_2018_Article_2161.nxml--APOBEC3_AID
Caption: mutates (in the B-cell immunology literature these are often referred to as “hotspots”). Table **1**  APOBEC3/aid mutation motifsAIDAPOBEC3AAPOBEC3BAPOBEC3CAPOBEC3DAPOBEC3FAPOBEC3GAPOBEC3HMurine APOBEC3

Paper: PMC5930495
